Paper: PMC7725734 (part 1 of 2)
Gene lists read by software from the paper's tables and supplementary files (Rummagene). Names were converted to human gene symbols, whatever the organism studied; row order is not kept.

Column: mmc1.xlsx-up-regulated_lg2FC_1_Padj_0_001-Supplementary_Table_1_Lists_of_differentially_expressed_genes_R_package_DESeq2_with_FDR-adjusted_p-value_0_001_and_absolute_value_of_log2_FC_1
Genes (1106): PHF1 ASNS ZNF844 RSRC2 IER5L ARGFX MYD88 ARHGAP25 LAT2 KCND1 TIGD3 APC2 RRAGC PSMB8 PLAAT4 NR4A2 FAM209A LOC728743 SPDYA TF MTARC1 MORN3 ZNF805 ADCY10 HSPA2 BEST1 PLEKHA4 SLFN14 ENKD1 GET4 ERV3-1 BDKRB1 ZBTB43 DTX3L ATCAY RAD9A H2AC19 PROSER2 ZCCHC3 APOL6 VSTM4 CBARP RHEBL1 CCL4 INHBE RIPOR3 LAG3 YPEL2 ZNFX1 CREBRF TMEM81 SAMD9 IRF1 ANKS4B TRIM7 WARS1 SLC6A4 MEFV XBP1 HDAC10 SNORC HEATR9 CNR2 CD96 UNC79 WDR97 WEE1 FAM43A THAP3 SPOCK2 PSME1 ARL4D ARMC5 ZNF418 DUSP8 PDE6A LURAP1L PLEKHF1 ELMO3 GAL3ST1 LYPD3 HSD17B8 FAM241B YAF2 CSF1 HBEGF DLL4 MARVELD2 DNAAF1 SLC44A2 STXBP2 IER3 CHMP1B PSMB9 NR4A1 COL9A3 JAG2 GCA TICAM1 MED26 SREK1IP1 BCL7A CCNO SAT2 MKNK2 SAMHD1 PDRG1 DPF2 C17orf113 NEDD9 APOL3 AEBP1 DND1 RARA CILP2 TRIM4 FBXL22 LARGE1 PIK3AP1 KMT5C ARRB2 SPDYE2B C1R HOXB2 SDHAF1 FAM53C PDGFA SERTAD3 HRK IFI27 REC8 ULBP1 CXCL2 PRG2 CPEB3 SACK1E CCL5 IL32 PHLDA2 APOE BAG3 ZNF534 POPDC2 CRTC2 PARD6B REM2 CNTFR ZNF317 PIM1 CCNP FOXQ1 CH25H EPCIP GNAL SETD6 FES NUPR1 CFAP53 GCH1 GATA2 UBA7 PER1 FAM241A SETD1A ZFP82 THAP2 SGK1 HES1 FZD4 HOXA5 AOC2 MAFB SLC26A11 UBE2Q1 PER2 DYNLT2 EAF1 PPM1K OASL RIPPLY3 ZNF101 RHOV ATF3 DQX1 HAMP MCIDAS CTSK HCN3 TRIM21 SPRY1 DLG4 HMGN4 PRSS53 STK16 MAPK8IP2 ZFAND2A FRS3 TSLP GLB1L3 FICD ADAP1 TBCC ERAP2 PARP6 SLC1A3 BHLHE41 SLC17A7 SNX16 SLC16A6 IFITM10 RPL17-C18orf32 PARVB IL12A BRD2 SAT1 KCNJ11 CD82 TOGARAM2 HSFX1 KLB ZC3H12D CHRD CA11 FOXF1 CD70 HSPA1A RNF149 IFI6 IFITM3 ZNF461 PIM2 GRB7 GPD1 RSKR AGER STAT2 ZNF862 RP9 IQCC MYOM2 ITGA11 HELZ2 GRHL1 ASGR1 FN3K GRM2 NEK8 C2CD2L GTF2H2C MYH3 DTX3 WNT7B PCGF6 ZNF134 RRAD NEUROG2 MSX1 IZUMO2 PIP4P1 ETV3 MAFK CHDH KLC2 PGCKA1 GNG8 MSC NR2F1 SLC25A34 ELMOD3 UBE2L6 CD83 PSPN FOS ZCCHC2 CYP4V2 VSIG1 IFIT2 SPACDR ARMCX1 ZBTB49 C1orf52 SYVN1 SLC3A2 ICAM1 ZNF490 ZNF382 LIN37 CPO SESN2 CFP CRX TNFAIP6 JMY AKNA NFKBIZ PLA2G4C HEXIM1 ZNF44 PLSCR1 ANGPTL2 MKRN2OS SSTR2 PTP4A1 DNAL4 HINFP TERF2IP POLE3 EID2B RHPN1 CDKN2D USF1 GADD45B NUTM2D INHBA KLF2 LRRN3 HLA-C SELPLG PDXP CSKMT PPP1R27 MEX3B ADAMTS4 ZCCHC10 DDX60 HACD4 NMI PSTPIP2 LRIT3 FMO5 SIGLEC10 IGIP STAT1 SPDYE21 ZKSCAN4 ATP6V0B VEGFA ZNF154 HES4 S100A14 AXIN2 ZMYND10 CRACR2B TMEM213 HERPUD1 CCR6 CWC25 NOCT KLRD1 MX2 TNXB HLA-B N4BP2L1 CSF2RA TRIM38 CBX8 RNASE4 GRM6 IL24 IFNL1 PIWIL2 AQP3 HERC5 TRIB3 MAS1 BRICD5 NGFR SLC25A33 ELF3 NFKBIL1 MTHFD2 RNF19B MSANTD1 MICB SLC6A9 EHBP1L1 ZNF483 TLR3 ICAM5 BCL7B ZNF585B LY6G5B DCAF4L1 C5AR2 H4C15 ADM5 IFI44 ZC3HAV1 CIART ACOT4 CCDC92B TMEM62 RCN3 H1-0 ETS2 HAPLN4 C3 KLHL11 PCGF1 COLEC12 WHAMM ASB11 ZNF543 PARP9 TEF TMEM265 PABIR3 AVIL KYNU TCIRG1 NLRP12 OIT3 ANXA2R THAP1 FHIT EFCAB8 CXCL11 ZCCHC8 NAALADL1 HEY1 BIRC3 HERC6 TMEM140 IL20RB CFB CFAP298-TCP10L IFIT1 KCNAB3 IL6 FILIP1 TCEAL9 DDIT3 NWD1 JUNB PELI2 BCL2L11 CCDC116 GATA6 ATP6V1B1 CXCL8 TDRD7 STAB1 CHRNA10 FGF8 KLF4 DEDD2 VWA5B2 TAMALIN IRF2BPL RHBDL1 RASGRP2 NEURL3 C12orf76 GRPEL2 PLEKHH3 C1orf116 IL6R TPH1 TLR7 SDC4 HLA-E CABP4 CARD16 STAC2 BMF HOXB8 OTUD1 MYCL HLA-F POU5F1 ACAN SMOX THEMIS2 OPN3 ZNF34 ZNF419 RGPD1 NFIL3 PCDH11Y HSH2D GBP1 RSRP1 TNFAIP3 BTG2 PML ZNF513 BEX2 ITGB1BP2 CNBD2 ZBTB8B DDX60L ZNF821 PCDHA4 ZNF211 NRBF2 BSCL2 HOXD3 SPACA6 FLT3LG KRT17 SRSF8 PRKN PELI1 SAMD14 FSD2 MOGAT3 FERMT3 OSER1 VASN SCARF1 TG CASR SPRY2 ZNF442 POU2F2 FASTKD3 C18orf32 NEU1 LGALS4 RENBP RIPK4 ARL8A B2M KLF11 SGSM1 RNF151 VCPKMT ITGA2B ZNF669 EVPL IL1A SLC43A2 ERN1 LAT PRPH GALNT15 HOXD9 HES7 DIRAS1 RSPH4A SLC27A3 PLAU ZNF280B RIT1 DNAJB9 RINL CACNG5 ATP2A1 CACNB2 FAM76B PPP1R10 MFAP5 REELD1 LRRC66 BRSK1 RAB3IL1 B3GALT4 THAP10 SELENOK TOB1 ZNF556 NFKBIE HAPLN3 H2BC5 TMTC1 ZNF596 OAS3 NCF1 SPAG7 IFNLR1 GPNMB TMEM169 FBXO27 CNNM4 MAP3K8 H1-10 EPHA6 YJU2B ARID3C FRAT2 BNIPL FAP LASP1NB ZNF850 FUT1 ACRBP YPEL5 MGAT4A RFX1 FBXO32 IFIT3 IFNL2 LIPG SLC39A4 GABARAPL1 TRIM72 TESK2 PSD4 PEX12 TNFRSF10D SLC5A5 SLC8A2 IL15RA RELB RNF112 PTGS2 ERVV-1 TAP1 IL15 RYBP DSG2 FAM194C SYNDIG1L FGFBP3 KCTD2 IL17RE SLC1A4 SALL1 MROH6 HFE CHAC1 GNRH2 SPIB FOSB NCOA7 PPM1D C6orf141 JUND GPRIN3 NPIPA7 CDT1 SERTAD1 LMX1B BCL2L15 CHRNB1 CASP1 IRF9 NHLH1 NUTM2E RAB33B TRIM22 NR4A3 ZBTB34 IFI44L DAB2IP NPR2 ISYNA1 MTSS1 SEMA6C CEBPG SOCS1 ALDH8A1 GPR82 MATN4 IER2 SPRING1 GADD45A ZNF554 NPFFR1 ZNF454 SLC12A7 L1TD1 RCOR2 IFITM1 LRRN4CL ZNF155 CBX4 HOXB7 UQCC4 OGFR SHISA9 ZFP37 CPT1B C19orf25 SULT1B1 SP100 FSCN3 PHKG1 CNNM2 LDAF1 BMP7 AKAP8L OTUD6A OAS2 IFITM2 GOLGA8H CXCL10 PLIN1 COL11A2 DMBT1 BST2 GEM ISG20 ZNF205 HCLS1 COLEC11 DNAJC27 SYNPO2 PTGER4 NXF1 PARP14 KANSL1L PTPN6 ZSCAN12 LAIR1 PCGF2 SMG8 PJVK LGALS3BP OLR1 HSPB8 PSMC3IP OTUD3 DAPP1 BBC3 LGALS9 DLX2 SPTY2D1 GBP3 YRDC FAM177B SLFN5 SLC71A1 MBIP IFIH1 KCNA7 CNNM1 CCDC154 EIF2AK2 ARRDC3 KCNJ15 KCNMB1 CEBPB BNIP1 RIGI ZFP36 GNRH1 SP110 LY6E HOXA7 GPR162 DBP PPP1R3F FOXC2 FBLL1 ABCB11 IQCN ZNF793 SMIM3 HYPK HHEX DDIT4 TAS2R4 PRRT1 TNFRSF9 CARMIL3 TRIM69 SPMIP1 SQSTM1 CDK5R1 ITGA10 SLC26A5 ST6GAL2 BTN3A1 CD300LG NUDT17 KLHL32 DHX58 CDKL2 HMOX1 LOC107987464 PTX3 NMB TSPYL2 UCP3 SLC2A3 UBAP1L APOL1 CTSZ GFER H3-3B PCDH11X FOXA1 ZNF768 UNC13D NLRC5 DMC1 SAP25 ID2 CEL TNF AGMAT PCDHB9 ZNF665 GORAB TENT5A ACTA1 ZGLP1 SYN1 RASL11A BST1 SERPING1 CXCL16 SIRT6 NFKBIB TSC22D3 TTYH2 GSTO2 ZNF547 CMYA5 IFI35 RND3 JDP2 LGALSL SERPINB10 CAMK1D H2BC21 GARIN4 ISG15 TGM2 PIM3 CASS4 PYGM CLDN1 CELF5 RAB44 VWA7 PHYHD1 ZNF627 CRABP2 NUAK2 TRIM58 LLGL2 MAFF CDH23 COX19 RHOF CARMIL2 LYZ MAFG FLCN SLC43A1 FAM174A GPR146 C1S CCDC81 TINCR KIF6 ST8SIA4 ZNF43 NFKB2 ZNF230 DUSP1 ZNF8 MANSC1 CXCL1 ARHGAP45 IFNB1 PDE4C MXD1 PLD6 RNF227 UPK1B ZNF581 KLC4 RIC3 CHEK2 TUFT1 CFAP57 NRG4 SLC14A1 PRSS27 NXPH4 AMY2B TGM1 TUSC1 CMPK2 TRIM26 KCNK6 KIF27 MRGBP RGMA HOXB3 IFNL3 SNAI1 RSAD2 SCN3A TMEM86B PDE3B CACNB1 RAET1L GRTP1 SNIP1 ZC3H12A H3-7 USP18 NSMCE3 TRANK1 ZNF213 KLHL24 PTK6 FBLIM1 C9orf152 ANGPTL4 KLHDC7B XAF1 LOC101059915 GCNA SLC7A14 IRAK2 TFAP2E SOD2 ZNF433 CCDC30 PPP1R15A GCNT3 NR1D1 WNK4 ZC3H10 HDIP1 H2AJ PPP1R3B GDF15 PCF11 SLC39A2 CLDN15 PRR14 ZNF367 SEMA4C CHD2 ZNF25 FBXL14 ADAM8 LSMEM2 CDK2AP2 VGLL4 ARHGAP30 EFNA1 RGPD8 CTSS IFI16 NCBP2AS2 PDIK1L AIPL1 APOBEC3G BRPF1 CD14 SYP SYNGAP1 SPEF1 BTN3A3 SEMA4G ARRDC2 PTPRB MFSD2A CXorf38 HES2 FRK GPATCH3 CEBPD AKAP17A JAK3 AOC3 A1BG GOLGA6C TCAP KMT2B AMH SMPDL3A TBR1 RTN4R DNAJB1 MOAP1 FCAR HLA-A CXCL3 H2AC25 VAMP2 RGS3 MRPL34 RBM18 YJEFN3 MYLIP UAP1L1 LILRB3 ZNF333 ATP6V1G1 ZNF136 RORA SLC14A2 CD79A CCDC88B LEFTY1 TAP2 PNLDC1 SLC15A3 TMEM212 BAAT SIRPB2 IL17F LTA ZNF397 RND1 CCL20 MAP7D2 TAC3 SMIM31 MBP FRRS1L TRAF4 GPX2 CMBL GBP4 LSMEM1 VGF ADM PNRC1 CRYBB3 CCN3 ZNF746 AVPI1 RGS14 EPC1 LRG1 ATF4 MARVELD3 OAS1 NFKBIA DUSP15 IFIT5 CHST6 CEBPA FUT2 TRAF1 MMP13 DDN CPNE7 ALKBH1 CHRNB2 EFNA2 ING1 C1orf162 CKB JAG1 VANGL2 SPMIP6 BCL6 RASGRP3 SV2B FRS2 GNB3 EXD1 CDCP1 CSRNP1 SLC25A25 MX1 HSPA6 SHOX2 STXBP5L PMAIP1 PIANP SAMD9L ENO3 GNG2 DNAJB2 SHMT2 ENTPD1 SIAH2 BTN3A2 TBX2 ZNF141 ZFP36L2 PRDM4 HOXB5 PARP10 HOXA11 KCNE4 LIME1 RAPGEFL1 CCDC74A EGR1 SPATA1 OVGP1 RIPK2 ZNF471 TMEM183A PSMG3 RGS2 POU6F1 BATF2 IKZF3 SHFL KBTBD12 CHD5 BAMBI FABP3 SLC25A38 PARP15 MISP3 MYO1A CDKN2AIP CDKN1B DOHH MDK NDUFC2-KCTD14 ZNF713

Column: mmc1.xlsx-up-regulated_lg2FC_1_Padj_0_001-Unnamed_8
Genes (1731): ELMO3 KANSL2 LYSET ADM5 ZNF814 ZNF821 FAM241A ZSCAN4 LYG1 ZNF304 APOL1 RASGRP3 PPTC7 PPARGC1A ZNF428 CERS2 ZNF713 SLC2A3 TSC22D1 IQCN EIF4A2 HOXA9 GRHL1 JMJD1C SERPINB10 LONRF3 ZNF566 NUDT17 FLVCR1 DNAAF1 UQCC6 CD84 CSF3 MFAP5 TAT H4C15 LSM11 SCX IP6K2 ELOVL3 AGER TUSC2 TLR7 PDK4 SLC4A1 CHST2 KDSR H3C10 TLE3 ING1 CIART ZNF264 CERT1 NHLH1 APOE FBXL20 FAM76B RCOR3 EVI2B PAPOLG HYPK POM121 ZNF597 ALKBH1 PCDH11X ZBTB10 TOLLIP TMEM38B PAQR6 LYST TSGA13 CD68 SLC26A5 PIP4P1 ZNF768 PHKG1 FUT2 ZNF274 PTPRH HSPA1A MTHFD2L DNAL1 BST2 OSGIN2 MDM2 ODC1 DNAH12 HOXB5 KLHL15 MAFF SLC23A3 HSD17B14 DEPDC7 ATP2A1 KCNAB3 AKR1B15 LSMEM1 NET1 ARK2C ZNF570 TIGD1 SLC19A3 PLA2G4A ACP5 IER5L AFTPH ERF ZNF669 TRAF4 NNAT NR4A1 GCH1 NANOG NMB H2BC12 DYRK3 FBLL1 HIC2 ZNF665 KCNJ15 EFNA1 GDF15 POU2F1 H3-3B ZNF384 ZNF317 ZNF557 ATOH7 FDXR ZNF10 AMMECR1L SLC2A5 NCF1 RBBP6 H2BC11 PLCL2 MAS1 RAB2B CNNM4 CYP2S1 KAT5 AARD RNF222 TMEM145 ASGR1 ZBTB6 FAM43A RNPC3 ITGA9 ZNF799 IFI44L RSPH4A ARHGEF3 ARL5B AKAP5 CD82 C11orf96 SLC60A2 USHBP1 CBLB GREB1 LOC107987457 LYZ ADAT3 PI4K2A SLC17A7 TMBIM6 EPC2 ZNF860 KHDC4 TBCC SOD2 CCNL1 NEK8 ZFP82 GCNT3 RAB22A STOX1 BTG1 HEXIM1 TENT4B RHOF ARHGAP24 RAP2A CILP2 ZNF473 SCRG1 RSBN1 SLC6A13 ZNF519 CPT1B TET3 ELMOD1 MX1 RNF227 ZNF627 AK6 MOSPD1 HSH2D ZNF383 SLFN14 UPK1B CFAP92 ARHGAP26 C6orf136 FZD5 SLC37A2 RNF103 AMH DRC5 ZNF620 RNF19B RCC2 RAPSN CPEB4 SAT2 FAM217B SCARF1 YRDC AKR1C1 GYS2 NUTM2E NPC1 SYPL2 ZNF34 HAPLN3 TCAP MSANTD1 GRIN2C ZBTB43 RBM8A CLDN15 HERC5 CEBPA NECTIN4 MECOM ZCCHC2 SLC25A30 UNC119 POU3F1 IL1B STX1A PLSCR1 EFNA2 LAT ACHE PTGS2 ATF5 C1orf216 BCL2L1 BAG1 C2CD2L HAP1 PIGH NCF2 ELF3 EPCIP LGALS9 ZC3HAV1 GADD45B DEDD2 MEFV ESAM TAB3 PRG2 OAS3 CADM2 KLHL28 ST8SIA5 WDR97 FHIT PANK1 PER2 GFOD2 SUPV3L1 APOBEC3A ACOX1 HCLS1 ZNF273 EFNA3 CSRNP2 HOXA7 ETV1 MMP3 MLLT11 CCL20 KIF27 RYBP SPHK1 SCIN HES6 TMEM156 RNF38 IFIH1 VHL DDIT4 SYPL1 MEX3C MYO1A MICA USF1 GDF9 RPL39 DYNLT2 ZNF727 GDPGP1 DLL3 THAP3 OSR2 RMND5A TMC7 PLEKHA7 FBRS MAFG DNAJC25 UNG LSMEM2 SLC26A11 COX6B2 MFSD2A TAF1A IDI1 KLF2 FAAP24 GDPD1 EPGN FUT6 IL32 TEX14 CD274 CLEC4A SEMA6D TMEM170A N4BP2L1 NFKBIZ DUSP6 CDKN1B HGD NLRC3 RAB44 NAMPT STAC2 RAD9A DQX1 FBXW10B ATG2A IRF7 PSPN BRI3 BAIAP3 OTUD6A ZNF385A REM2 SLC25A33 TGIF1 LILRA2 ZNF101 SMG8 PRDM1 KBTBD12 CMPK2 C11orf71 EFNB2 OAS1 TYW1B FOXD4 DNAJB1 TFPI2 ZNF155 H2AJ UCP3 B3GNT5 GCNA POLR1C IDO1 PODXL RSRP1 CD96 DPP7 H3C6 PRDM4 WHAMM KCNMB1 ZNF556 NUPR1 TAF8 NOAZFP PCDHA10 GRTP1 RFX7 TINCR SLC6A12 CDKN2D MSX1 KHK MEX3D E2F6 ATP6V0B PRPH BMI1 NR4A2 SPRY1 S100A4 NME6 RASGRP2 MPZL3 FRAT2 BBC3 DAPP1 H2AC6 ARRDC3 ADRB2 WDPCP RALGDS CDC5L ZMYM5 ETV3 SELPLG BTG3 GLUL CRIP1 DACT1 CDC42BPG PTAFR TUSC1 PGBD4 SATB2 PHF12 PARP15 IAPP CDKN2AIP ZNF92 ARHGEF39 CBFA2T2 MYO1G UTP25 DNAJB11 TSPAN12 MAFB PDRG1 CCDC142 RINL IFITM3 TF HSPA4L TTC9B PGF PPFIA3 CCDC126 DHDH ZNF136 CITED2 PPP1R37 ABRACL ANGPT2 UBALD2 GARIN4 CRX NGFR ZBTB9 MX2 CCDC30 PWWP2B PGM2L1 NBPF26 CYP26B1 APCDD1 ZFAND2A BRDT MRPL34 RHOV NRG4 DNAJB2 MAP3K8 IFI6 KLF11 CHRNB1 CDKN2A RNF149 RRAGD FOXO3B OR7D2 CNR2 MAP2K7 ANGPTL4 ILF2 SHOX SAT1 PER3 NBPF19 ATXN7L2 KCTD2 IL33R DDA1 WRAP53 CCL24 PYGM CREBRF BSCL2 C15orf40 ZNF483 ZNF667 BTG2 SLC28A2 CCDC68 GPR82 PRKCG PRR18 ZCCHC8 ZNF200 DNAJC5B HAMP HYCC2 ABCB5 RAB3IL1 CNIH1 SESN2 LINC02798 SEPHS2 CCSER1 KLF6 ITGA2B KIAA1191 BLOC1S2 AKR1B1 HSD11B1L ZFYVE1 C11orf91 CRKL ZNF354B CPLX4 SMIM3 NECTIN1 TMIGD2 EPHA6 ACER2 FZD3 L1TD1 SHISA9 SPATS1 SLC14A1 PCDH11Y SLC5A5 TXNIP RGS17 TXK RIOK3 TMEM62 INO80 CXCL10 FTL RIGI C20orf96 TIGD3 HECA VEGFA SLC6A11 IFITM1 CRYAB MEX3B C5AR2 PARP9 ZNF697 ADCY10 NPFF ATP6V0D2 TMEM222 ARL8A ZNF213 C1orf52 RASD1 BACC1 TMEM212 EID2B ZNF283 AP1AR MME TIMP1 TSPAN13 USPL1 DND1 ZFP30 HDAC9 MSL1 ZNF436 TMEM225B MACC1 SERPINB2 ZNF124 TMEM169 CCNT1 PIK3R3 CBX4 RPS6KA1 CEP76 FGFR2 EMP3 RASGRP4 B3GNT2 FMC1 WDR47 SLC71A1 MYO5C MEX3A RAMAC SLC25A34 NRARP CEL MC1R RFTN2 TIMM8A SIGLEC16 PDE6A NFKBIE CCDC157 ICA1L AKR1B10 EXD1 IRF9 TNFRSF10A HINFP AVIL PPP1R2 NUP42 KLHL41 KRR1 BEX4 SLC20A1 USP18 ARL6IP1 DRAXIN FBXO48 KLHL11 PPIF PGPEP1 ASAH1 POLR2H CTSK CRTC2 KLHDC8B TEPSIN KAT2A CLEC17A P2RY2 ARC SOX9 RELT USF2 KLHDC7B DUSP8 ERVV-1 EFCAB8 FEM1B PTP4A1 UQCRB DOK3 BCL7A BATF2 LIPG SLC25A25 GSTO2 TAP1 ANKRD46 AICDA ZCCHC18 ZNF223 GEM AOC2 ATG12 SNRK RBM38 TNF KIAA1958 NWD1 CYP1B1 CHD7 ACVR2A PLAU WNT7B LRRC66 PTGER4 TIE1 SLC67A2 GPATCH3 NR6A1 MARVELD3 ZNF677 COPRS ZMYND10 CXADR ZNF8 ZCCHC3 PRXL2A NDUFAF4 YAF2 YJEFN3 LRRC4 LPAR6 UPP1 POLE3 AHR FABP3 ZBTB8B EGR2 SACK1E TNFSF15 CDKN1A ZCCHC10 GPR68 OTUD3 IER3IP1 NXT2 KBTBD8 UBAP1L CNIH3 SIRT6 IRAK2 CSF2 ZNF219 TNFRSF4 NEURL3 DNAJC27 TNRC6C SNORC FGF18 SYP RNF44 DGKB NSMCE3 GNPDA1 ESM1 ULK3 LRG1 ZNF48 SCG2 HRK CES3 GRM2 MARCHF9 TMEM38A ZNF66 PECAM1 POPDC2 FAM194C ARMC5 RNF11 G0S2 PLK3 HBEGF CHD5 RNF122 MMP15 NR1D1 MICAL2 CDC37L1 CCR6 RND3 IL20RB NPC2 SLC12A6 BCL7B GZMM DBF4 RAPGEFL1 MIER1 TRIM11 MYCL USP42 ISG20 SULT1B1 PCF11 NKD1 FHDC1 AURKC CXCL8 PNP TRIM72 HERC6 SLC19A2 KLF3 MIA RND1 CEP135 PIK3IP1 CXCL2 CHDH PTK6 TMEM35A HES2 RGS16 MOGAT3 ZNF596 CD83 PCDH19 SPRING1 SLC43A2 MAP1LC3C ZNF492 MXD1 ATP6V0C SRGAP2B NUTM2A ZNF490 MIER3 SERPINE2 SLC6A8 MARS2 ITPKA PGCKA1 PHLDA2 SLC16A14 ELAPOR1 DSG3 MSMO1 INO80D LDLR CHMP1B KANTR STX11 FGB ST6GAL2 ZNF442 IRX2 HSPA1B CDADC1 PTHLH PIGA IFI27 ARHGAP45 FRS2 ASPA SLC61A1 SYF2 B2M ZNF615 ZNF256 IFFO2 HSPA6 PKIA ATXN7L3 TERF2IP IGFBP1 H4C8 NEU1 HDHD3 PIDD1 MKRN2OS RCE1 CDKN2B KLHL32 SOX4 SERTAD1 DYRK1B C3orf62 NUGGC CHST6 SNX22 DKK4 SOX15 OVGP1 DIPK2B H2AC21 RGS4 FBXW7 PAK1IP1 CHKA THAP2 TMEM236 PLD6 LAX1 H3-3A MOG VAMP2 PDCL SLC22A4 PTMA PCDHB9 H4C5 BEX2 CCDC32 CASP5 PHLDA1 FCHO1 TNFSF10 CLP1 ATG14 FAM53C PCGF6 TSLIG2 ZNF33B NUAK1 SPMIP6 SBNO1 CXCL3 PDGFB ALLC CD70 IFNB1 SPRY4 ZNF143 PLEKHF1 FSD2 NUDT4 KRT17 TRIB1 ZNF71 MKNK2 CACNB1 TMEM213 HNRNPH3 SBSN GET4 MICB TMEM81 NPPC IER2 RALA FOXD4L1 TAMALIN LOC107985567 ZBTB37 ART3 C1orf162 TNFAIP2 FBXL13 HIPK3 ARRDC2 DMC1 ZNF230 SLC26A4 ZNF461 GADD45G CGRRF1 DNAJA1 CRIP2 LGI1 YOD1 ZNF547 ISG15 NEFM FBXO32 RNF139 ITGB4 MFAP3L ZNF554 SPEF1 ZNF850 HPSE VAT1 FAM209A SMIM13 SARAF DNM3 ZNF649 ZNF354A MEGF11 SNIP1 NCR3LG1 FLCN H2BC8 TBR1 RRN3 LRIT3 RGS2 ZNF569 STRIP2 CPNE9 PYGO2 LRRC58 UTS2R HES7 CFAP141 PROSER2 IZUMO2 INHBA OIT3 OSBPL11 RELB VSIG1 PDIK1L AGPAT5 TMEM158 DNAJC24 ISL2 CDK5R1 CFAP53 TOB1 SNX16 H3C4 BCL2L11 PPIL6 CSF2RA GABRR2 FBXL14 SLC39A2 CTSL CLGN BCL6 CSKMT ERV3-1 CLDN1 LGALS4 SS18L1 MYCT1 RBM47 ALDH8A1 C1orf50 RNF144A MED18 RRAD ATP5F1E PELI1 CCNJ MIDN ZC3H12C POLG2 STX3 HSPB8 VCPKMT PHF7 RPP25 TYMP CRTAM SLC30A2 CDKL2 HSD11B1 MIOX SMIM31 DCAF15 TG WDR31 FOSB LRRC37B ITGB1BP2 IER3 PIM2 IRS2 SYN3 KDM3A WTAP ZNF44 C12orf76 DCUN1D2 GGT6 IPMK ATF3 NFATC2 C5orf34 LAIR1 RAB21 PIWIL2 SCML1 MAK OLAH RIC3 BORCS7 ZNF134 MTSS1 ZFP36 IFNL1 HTR7 KCNA7 ACBD5 PARP6 GPRIN3 ZSCAN12 GAL IL1A SESN1 CHRNA10 FAM227A SYNDIG1L CXCL16 ELMOD3 CTRC TMEM86B HSPB7 DDN ZNF121 PRTG KMT5C TMEM88 PPP4R3A ICAM1 MEF2D KDM6B DUSP4 TSGA10 STC1 TCEAL1 PLEKHB2 MMP10 RBM22 FAM229A CNDP1 KLHL21 ZNF329 PDXP PPAN-P2RY11 CPM METTL21A HES4 DYRK1A MAP7D2 ABCC2 GPR157 DGKI ZC3H11D PCDH10 ZBTB2 GLRB ZNF432 DCP1A PLEKHD1 TFAP2E GTF3C4 FMR1 ARID3C LGALSL ABCB11 RUNDC1 MEGF9 ZNF608 EDN1 BIRC3 DENND2C ST8SIA4 TRIAP1 NCMAP RC3H1 PPM1D RSKR HAPLN4 ZNF708 DNAJB9 SPACA6 BCL2L15 CABP4 CD24 NLRP12 FOXN2 GNAL CD79A HERPUD1 TSC22D3 SLC14A2 CASP10 PHAF1 IFIT3 RASSF5 GPR75 PLK2 PLPP2 ZNF529 CSTB NPHS1 ICOSLG ZCCHC14 FAM117B MRM3 WEE1 HAAO IKZF3 VGF SLC16A6 AHSA1 HMGN5 COA7 KDM7A FKBP4 ARID3B SAP25 THOC6 LAMC2 MCOLN1 CUX2 STK38L SHOX2 NRBF2 TMCC3 LAMTOR3 GVQW3 RIPK2 CACNB2 COLEC10 NCBP2AS2 KLHL38 CHD2 FOXO1 ENTPD1 DDX51 UAP1L1 ZNF74 ATP1B2 RSRC2 KLF4 LAT2 SFN LVRN TMA7 ERN1 SPATA25 BHLHE40 EVPL EPOP ZBTB8A ZNF592 PDE4B IRF1 CEBPB RAB33B IQCC IL6 RLF BMP7 CYSTM1 REELD1 CSNK2A2 PRR14 PTPN6 CTSS LRIF1 RCOR2 ZC3H12A XAF1 PSD4 ATF7IP2 CFP RBM24 MYLIP SEMA4C SGK1 ATAT1 H1-0 ACVR1B RGPD8 DHX58 CD180 FCER1G ROPN1L MAPK13 SPIRE1 IFIT1 ERAP2 RPS6KA5 PIGW NYAP2 RCC1 AKAP8L DCBLD1 INTS15 GFER CXorf38 KLC2 RRAGC RAB27B CLEC2B CD9 H1-4 POU3F2 PLAC8 SLC3A2 C17orf113 LY6G5B ITGA7 BMP2 SALL1 LRRN4CL YPEL5 FAM222A RHOB TRIM47 SCD MATN4 ULBP2 POU5F2 THBD ISCU RASGRF1 BRD2 ADAP2 H1-2 ZNF468 ACIN1 KPNA5 PDZD2 BMF IQGAP2 LASP1NB PABIR3 B4GALT5 ERO1B TRIM21 CDCP1 AQP3 MSC KCNN4 VWCE SCIMP GPNMB UQCC4 HMCN2 ETS2 SPN CDH23 TNFAIP6 AIPL1 CIPC NPTX1 MLF1 SLC6A4 ATP6V1G1 MROH6 CD36 PER1 HMOX1 JUP H2BC5 NFKB2 GBP4 PROX1 ZNF630 ENO3 LAMB3 HES1 HSPH1 ZNF875 SLBP H3C14 ZNF716 C9orf78 PNRC1 ARPP19 GPR3 TNFSF13B NOP56 BEST2 B4GALT3 MYH3 ZNF689 CPEB1 CPO SVOP MYLK3 TRIM36 E2F7 CCNP SAP18 DCDC2B TNFSF9 AOC3 ZNF426 UNC13D CKB NEB MRPL44 ZNF141 GAN FBXL22 RNF138 S100A14 GORAB ZNF844 SELENOK ZFP37 MOAP1 H2BC21 ZIK1 INSIG1 DISP2 WDR74 PMAIP1 RHBDL1 SLC35E4 RGPD1 CDC34 SMOX ZNF574 RCL1 GLA IKZF5 EI24 C18orf32 EREG CXCL11 SLC13A4 SLC25A38 H2AC25 RNF7 POU2F2 CBLL1 AREG CD55 KRTCAP3 CYP27B1 ACTR3C TNFRSF10D HLA-B FZD8 FGF8 ZNF534 FILIP1 RBM18 ACVRL1 SNAI1 CHST10 GRPEL2 SEC14L4 PHETA1 KANSL1L CCDC57 CDH16 SLC25A36 LRATD1 ARHGAP30 FOS PARP16 TLCD2 SYT14 HOXB8 KLRD1 SEC11C UBL5 IL10 HOXB7 KLHL24 RPS27 RGS5 MAP2K6 SPMIP1 ABTB2 SPRY2 ARID4A IL24 TBX3 RASD2 DDX39A MAP1LC3B KCNN3 RGS3 NUP210L COL2A1 FBXO27 ZC3H10 ZNF420 SQSTM1 GNRH1 DDIT3 AMY2B BNIPL JUND ELOVL4 FERMT3 IFI44 CSF1 FOXD4L5 LCK BHMT2 SETD1A TGM1 OCIAD2 C1orf116 CXCL5 TMED7-TICAM2 OTUD1 NFKBIB STAB1 B3GNT6 LEF1 GNG11 PPP1R15A TNFRSF9 GLCCI1 SLC1A3 ZNF454 ZNF114 SENP8 PDE4C CELF6 ELOA SPACDR MGAT4A SIRT7 PRRG4 IFIT2 JUNB VPS37B PPP1R18 KITLG BRAP FLRT3 TMEM183A ZNF322 ALAS1 SEMA6C GPR162 NRROS SRRT KCNAB1 LYPD3 WHRN TBKBP1 H2AC15 YPEL2 MCTP1 PCGF2 GJB2 DKK1 ADAMTS4 GADD45A PJVK NCOA7 ZNF699 KYNU EPHA2 MRGBP RORA SREK1IP1 COL11A2 NXF1 H2BC18 RNF128 GMEB1 A4GALT EHF TSPYL2 IFI30 ABL2 RPIA ITGA10 LAG3 PHF23 GTF2H1 TAF7 FAM180A CLK1 IL4I1 EGLN2 POLR2K RSAD2 NIPA1 LTA TCIM OGDH SIRT1 UBE2Q1 WDR35 ZBTB34 ZNF551 SPAG1 PLIN2 KANSL1 UBE2D1 PLA2G4C CCNT2 ATOSB DPF2 MAFA GEMIN6 TNFAIP3 ADM LY6G6C PRUNE1 MANEAL ABHD17C MISP3 MMP1 MAPK8IP2 YTHDC1 PARD6B TCF23 RIT1 RNF151 MBIP LURAP1L NOCT SOWAHC XDH CNNM1 TRAF1 HAL IER5 RPS19 KMT2B C1QL1 MS4A4E LMX1B PIM3 ZFP36L1 PCGF1 COLEC11 TRIB3 CCN3 GDNF ARGFX ZNF793 SOST RPL17-C18orf32 ZC3H12D HEY1 COMMD3-BMI1 RHEBL1 PROCR BPGM HSF2 SIGLEC10 POU5F1 ZNF84 SAMD9 ZNF548 MTRF1L SPTY2D1 PCDHB1 EPHB3 CDKN1C CFAP20 MAF FAM177B MAD2L1BP GNRH2 SDE2 MCHR2 TENT5A PPP1R13B F11R FRRS1L DCAF4L1 SYT7 H2AC8 DUSP2 NPFFR1 OASL ARMCX1 MREG NFKBIA MAP3K13 SNX9 C21orf91 RNF125 FAM110B BCL2A1 SLC44A4 SPIB ZNF614 TRPM8 ATCAY RBM33 DTX3 CCDC163 COQ8A SPPL3 ITGA2 H2AC19 ZNF527 RENBP PDGFA CNBD2 GPD1 UBN2 DLX2 ATP1B3 CCDC93 YPEL3 ZNF778 SLC6A15 SGSM1 CACNG5 EAF1 ATMIN H1-10 MAP3K9 ZNF761 OSER1 CLCN2 HSD17B8 VANGL2 CCDC92B TP53INP1 ZNF431 OAS2 TRIM26 TAS2R4 SCAF4 AGT CDC14A KCNH3 IRGQ VWA7 E2F5 ZNF211 TBC1D22B TM4SF1 DCAF12 EPC1 LILRB3 REC8 KANK4 PFKFB2 DUSP10 ZNF267 CCL5 CWC25 PPP1R10 ZNF263 LIME1 MED26 NRG1 IFNLR1 HYAL1 GLB1L2 FNIP2 PAG1 CCER2 KIF5A ZNF250 C9orf152 RESF1 IMMP1L SSTR2 GOLGA7 HMGCR TAF5 CGAS LMOD3 TMEM140 CXCL1 NR4A3 ANKRD10 MORN3 EVI2A GNA13

Column: mmc1.xlsx-up-regulated_lg2FC_1_Padj_0_001-Unnamed_16
Genes (482): TBCA UNC119 RPL3 CRTC2 JUNB CPLX4 SCARF1 TBC1D3E PDRG1 OAZ1 RPL22 ARF1 SYNDIG1L TNXB FDPS TIGD3 RRAD RPL36A DHCR7 YJEFN3 PHLDA2 MKNK2 CCN2 NAB2 GDPD3 LCAT GDF15 RND1 TBX2 ZNF862 HMGB2 HSPA5 SOX9 RPL15 SERF2 ZFP36L1 TMEM86B BBC3 RPL21 LOC102724200 TFAP2E HOXB2 NPR2 WWC3 RGS16 IFITM10 ZFAND2A NCF2 HCLS1 S100A14 C12orf57 GADD45B SPMIP6 GNRH1 SPRY4 PRR18 ZFP36 KLF11 ACSS2 LPCAT4 MVP RIT1 TMSB10 MISP3 RPL39 IER5L ANKRD9 LRRC66 H3-3B DUSP8 RIOK3 ISG15 SLC25A34 PLK2 IGBP1 GNRH2 PLPP5 MSMO1 KLF4 JMJD6 MAFF ZC3H12A SPAG7 PER1 MAGED4B CRELD1 NUTM2E RPLP2 RPS25 HEXIM1 RHBDL1 RASD1 HSPB1 SGK1 LENG8 ALDH8A1 MEX3B GSDMB SERTAD1 HOXB5 POU2F2 EGR1 BACE1 BTG3 RPS3A ETS2 HES7 CD14 RGS2 PPP1R15A TCEA2 RPL18 ADCY10 ZNF296 RPS12 DNAJB9 DDIT3 NRN1L IDI1 HSP90B1 MANF ICAM5 CDR2 INAFM1 GEM RPS24 AKAP17A HMGCR DDIT4 FDFT1 H2BC21 KCNAB3 HMGCS1 GADD45A CCN1 RPS19 KLHL24 CFAP45 SPSB3 PCGF1 NACA ANG ZNF418 TPT1 KLF5 BHLHE40 DUSP6 DNAJB1 DTX3 UBC RPS3 PFDN2 GDI1 CDKN1C TSPYL2 ITGA10 C9orf152 SACK1E TENT5A GOLGA2 HSPA6 IER2 SLC26A6 STC1 VGF PPP1R18 TRIM72 TXNIP SEC24D TEX29 DUSP4 RPS18 RPS15A H1-10 TGFB2 THY1 FOSB KRTAP19-1 RPS27A INSIG1 RAB33B TMEM81 IP6K2 TF NUAK2 BCL6 RPL30 LGALS1 ZNF665 YPEL3 AOC2 TUBB2B HOXB7 REELD1 RPS13 C5AR2 RPL13 RPL26 H2AC25 AOC3 MXD3 MAFK NR4A2 BCL3 EPCIP RTN4R EIF4A2 ARID3C AGER CREBRF TRAF4 RPL28 HES6 CDKN2D ADM5 HSD3B7 HSD17B13 ACTA1 SLF2 CIART MVD LIPG HBEGF CAMK2N1 MIB2 RPS15 C18orf32 STK32C IFI27 ATF3 TOR4A PAMR1 MXD1 THAP3 SELPLG RPL35A EBF4 AKIRIN2 TCEAL9 WIPI1 GADD45G NHLH1 C1orf162 OPN3 COL11A2 RABGEF1 MYO1A ATP5F1E DCAF4L1 COMMD6 TCAP LGALS9 FN3K SOCS3 CSRNP1 PDE6A EIF1 COL7A1 RPS11 WNK4 RPS27 MTMR11 RPL29 NPFFR1 ACAT2 LY6G6C CSKMT FERMT3 MZT2B RPL18A RPL37 PYGM IGIP C1orf116 SAT1 C1S RPL7 LSMEM1 RPS23 RPL31 DCDC2B PTMS DHX58 H2BC12 GYS2 RNF113A ARPC5L ULBP2 NR1D1 JUND CCNB1IP1 VAMP2 FTL BBLN FRZB MMP14 AVIL CDK2AP2 KRT10 ZNF141 H2AC21 BASP1 RPS2 BRICD5 RPS28 ZNF34 SQLE ARHGAP33 DYNLT2 ADM IL18BP WNT7B LATS2 RPL36 CBX4 CCL5 SCD RPS17 NFIL3 KCTD2 TMA7 PHF1 TMEM106A PLAU CLEC11A H3-7 TP53INP2 RPL27A CNR2 PCF11 DMPK PDXP RGS3 TTC39C TOMM7 GOLGA6C CASS4 ELF3 SIGIRR FAM229A GLYATL3 TMEM158 SSC5D ARRDC3 ZNF547 CPEB2 CLK3 SLC25A25 LY6G5B RPL38 AMH RPL37A NEDD9 RPL9 SERTAD3 REM2 MYLIP IER3 ATP6V0B RPL32 RPL12 SPMIP1 LDLR CXCL3 ZMYND10 UQCRB KCND1 H2AC19 CTSK FOS PLEKHH3 PIM1 RPS19BP1 RNF222 UBE2S RPL11 HLA-E DOK3 GFER UCP3 GNB3 RSKR GAS6 SPRED3 DEDD2 SCARA5 ERV3-1 RASSF1 EFNA1 RYBP SAT2 FHDC1 H2BC11 ASIC4 FNDC4 NME2 TSC22D3 AVPI1 ZNF367 ARC ERMAP EFCAB8 SBSN KLF10 ITGB1BP2 MZT2A HERPUD1 TAMALIN ATOSB PRSS53 GABARAPL1 H2AX LAG3 VWA7 SNAI1 RP9 H2BC5 C1QTNF6 EPS8L2 CEL MAP7D2 RPS29 LASP1NB PSMC3IP KLF2 RNF112 LRRN4CL MICA RPL17-C18orf32 ACSL3 KDELR2 H1-2 EBP RSRP1 CHRNA10 NFKBIA WDR97 ATP2A1 SAP25 MSX1 RPL22L1 PIM3 BAG3 ZNF556 DDR2 HFE CCNL1 DBI NPIPA7 RPS16 MSANTD1 THAP2 HMG20B ADAM8 GOLT1B GCNA DDAH2 PIP4P1 IQCN CYP51A1 RPS21 NR4A1 NBEAL1 RPS8 KAZALD1 PCDH11Y CDK5R1 CDKN1A NGFR PPP1R3F PSPN LPIN1 BNIPL GABRR2 RPL13A PTAFR RASGRP3 RPS20 RPL27 RHEBL1 TGM1 ACYP1
